Paper: PMC7168089
Source: Rummagene, which extracts columns of genes from supplementary tables. Genes are given as human symbols even where the study used another organism, and not in the table's order.

Column: PMIC-16-1499.nxml--Gene_symbol
Genes (70): GNAI1, SCYL2, ERAP1, MX2, DNM2, NUB1, F13A1, TAP1, TBCE, CGAS, ATAD1, IFIT5, FMNL3, ATG3, OTUB1, IFIH1, DCAF1, OAS1, HERC6, ISG15, PML, ATXN3, PSMD5, CCL5, RANBP2, AMD1, SERPINA1, RIGI, IFIT1, IFI44, OAS2, SERPINF2, A1BG, UTP15, IL6, ADAR, PLIN3, DRG2, HMOX1, STAT1, RSAD2, COXFA4L3, NDRG1, OGFR, MX1, CCN2, NUP54, IPO4, AHSG, VCAM1, TAP2, AHSA1, XPO5, MRC2, IFIT3, MYO10, CASP8, IFIT2, GNL1, ISLR2, UBE2N, TAPBP, SERPINE1, PSME2, EHD4, ISG20, HK2, TRAF3IP2, IPO7, CAPG

Column: PMIC-16-1499-s001.doc-0-Gene_symbol
Genes (262): RHEB, GLOD4, INTS11, FLNB, COPB2, PALLD, EGR4, TOP2A, GSTA4, PRDX1, DDX21, RBM12, PPID, SNW1, MON2, IFIH1, ISG20, NUP88, FADS3, APOO, RSAD2, ASNS, HUWE1, ABR, PPIA, ACADL, CRYAB, ANXA3, GLIPR2, DRG2, VAC14, ELP3, PRELP, PTGFRN, UCHL5, APOA1, MAT2B, NDST1, SRP72, SCP2, ENAH, ARPC5, COPG2, RBM14, AGL, POFUT4, DCN, IFIT2, PML, KLC1, NUP35, ELMO2, EPPK1, ARL3, UPF1, STX12, QSOX1, DNM1L, CLU, H1-0, VPS4B, EIF3E, HNRNPU, HK2, SLC25A10, STRAP, COG1, AXL, MMS19, EWSR1, LIMA1, ACLY, UQCC2, MXRA7, IFIT3, COXFA4L3, NEK7, STX5, EXOC7, SMC4, CLYBL, EDIL3, TBCE, PABPC4, ELP1, MCM3, ABCF3, PLD3, ILK, BAX, ABCF2, EHD4, PTCD3, SUOX, SPTBN1, PSMD5, DCAKD, BZW2, CASP8, UCHL1, MCM6, CDK17, IPO7, XPO5, APOL3, MMAB, HNRNPK, PACS1, PSMD2, AMD1, ACAD8, STIP1, GSK3A, IVD, PAK2, COG3, CSDE1, NCAM1, HEXB, UQCC1, MYEF2, HERC5, CGAS, PSMD8, EEF2, COPS8, ACOT7, STX7, VAMP7, HINT2, CBX3, GFPT2, SGTA, PDCD5, RRAD, DNM2, MCM4, OPTN, PRMT1, MPC2, CCN2, WFS1, BZW1, CDK1, AACS, H1-10, GCN1, NAA15, UCHL3, LUZP1, MCM7, ALG2, HEXA, OAS1, TRMU, EFEMP1, GSTP1, COG6, SNX1, SUPT20H, RASA1, CD2AP, SCPEP1, SGCD, GNL1, EIF3I, KIF2A, ARMC6, SYMPK, AFAP1, NUP98, ERO1A, GSTM5, PHGDH, FAS, FYCO1, PSMD1, PPP2R1A, COPB1, IFI44, NACA, RIN1, SPRY4, TPM3, IGF2R, SRSF6, VSX2, TRIP12, PLIN3, LRP1, SYNC, ATXN3, RER1, FIS1, PTGR3, TMCO1, FSCN1, MCM2, DOCK6, LUM, RDH11, RIGI, PDPR, PABPC1, RBM4, CNOT1, EIF3F, PCBP2, HSPB1, VASP, RGS11, SUMO3, NMT1, NXF1, TRA2B, PSMD9, NFU1, LOXL1, PPP1CB, EIF3B, MYO10, ELAVL1, LARGE1, FSTL1, UGDH, ABCE1, LARP7, MTX2, HSPB6, COPS4, PECR, COQ8A, OPA1, ACSL3, MANF, HNRNPF, RAB10, MXRA5, CD109, VPS51, PSMG2, CCAR1, SEPTIN7, PSMD3, COPS5, PPOX, PGM3, BIRC6, ISG15, NTPCR, EXT2, ISLR2, TAP2, SMC2, TPM4, FXR1, LMNB1, RBP2, CSE1L, ZNFX1, DDX10, EIF3H
